Paper: PMC10829871
Source: Rummagene, which extracts columns of genes from supplementary tables. Genes are given as human symbols even where the study used another organism, and not in the table's order.

Column: mmc1.pdf-12-LGALSL; mmc2.pdf-93-LGALSL
Genes (5): GRIFIN, LGALS13, LGALS16, LGALS7, LGALS7B

Column: mmc1.pdf-13-Gene_Name; mmc2.pdf-94-Gene_Name
Genes (12): C3, CCL2, CCL7, CXCL5, FPR1, IL6, MMP14, OSM, PPBP, SEMA6B, THBS1, VSIG4

Column: mmc1.pdf-14-Unnamed_0; mmc2.pdf-95-Unnamed_0
Genes (13): AQP9, CA12, CD163, CEBPB, CHI3L1, IL10, IL1A, IRAK3, LAIR1, MERTK, MMP8, OLFML2B, VNN2

Column: mmc1.pdf-16-IFI44_IFI44L; mmc2.pdf-97-IFI44_IFI44L
Genes (10): ADAM19, CLDN1, CLEC10A, DNASE1L3, ECM1, HLA-DRA, IRF7, LIPA, STAT1, USP18
